Paper: PMC11155058
Gene lists read by software from the paper's tables and supplementary files (Rummagene). Names were converted to human gene symbols, whatever the organism studied; row order is not kept.

Column: 13048_2024_Article_1440.nxml-Table_1-Gene_Symbol
Genes (32): ARHGAP25, ASCL2, BST2, CASS4, DAW1, EPM2AIP1, FABP3, FAIM2, FOXP1, HOXA2, HOXB1, LYPLAL1, MCC, MX2, NUP210L, PAX2, PON1, PRDM1, PROCA1, RNASE1, RNF39, SGIP1, SHANK2, SLC1A2, SVIL, TBX3, TCF21, TMEM101, TNFSF13B, UBD, ZIC1, ZNF311

Column: 13048_2024_Article_1440.nxml-Table_2-Gene_Symbol
Genes (13): CACNB2, ESR1, ESR2, FMN1, HOXC4, LRMDA, PEMT, RBM24, RNF19A, SHF, STRA6, ZC3H12D, ZNF22

Column: 13048_2024_Article_1440.nxml-Table_3-Gene_Symbol
Genes (7): BST2, ESR1, FOXP1, PEMT, STRA6, TCF21, TNFSF13B

Column: 13048_2024_1440_MOESM1_ESM.xlsx-Sheet1-symbol
Genes (45): ARHGAP25, ASCL2, BST2, C17orf107, CACNB2, CASS4, DAW1, EPM2AIP1, ESR1, FABP3, FAIM2, FMN1, FOXP1, HOXA2, HOXB1, HOXC4, LRMDA, LYPLAL1, MCC, MX2, NUP210L, PAX2, PEMT, PON1, PRDM1, PROCA1, RBM24, RNASE1, RNF19A, RNF39, SGIP1, SHANK2, SHF, SLC1A2, STRA6, SVIL, TBX3, TCF21, TMEM101, TNFSF13B, UBD, ZC3H12D, ZIC1, ZNF22, ZNF311
